Paper: PMC11762077
Source: Rummagene, which extracts columns of genes from supplementary tables. Genes are given as human symbols even where the study used another organism, and not in the table's order.

Column: 12967_2024_6001_MOESM1_ESM.docx-0-Target
Genes (7): TP53, LGR5, AXIN2, ABCB1, USP4, SOX2, MYC
